Source: Rummagene, which extracts columns of genes from supplementary tables. Genes are given as human symbols even where the study used another organism, and not in the table's order.

Genes (20): TUBB4A, ANXA3, MT-ATP6, ESAM, PHOSPHO1, SERPINI1, ALPG, LGALS1, NDRG4, CRIP2, NPPB, SLC16A3, NPAS1, MCAM, FOXQ1, EFNA3, HK1, PITX1, CDKN1A, CEBPD
Column: mmc1.docx-1-Genes_Name
Caption: Supplementary material

Paper: PMC9975252
